Paper: PMC5386764
Gene lists read by software from the paper's tables and supplementary files (Rummagene). Names were converted to human gene symbols, whatever the organism studied; row order is not kept.

Column: oncotarget-08-20309.nxml--Symbol
Caption: by proteomics analysis, in both NQO1 and GCLC transfected MCF-7 cells (Tables 2 and **3**)  List of top 29 proteins up-regulated in MCF-7-GCLC cellsCPSF6GSPT1AIFM1DYNC1H1VIMTTNATPIF1CYP21A2SERPINH1KRT4NOL3BAG3CTSDHNRNPA2B1ZCCHC112ATP12AYWHAZL27aSTUB1NCLG6PDHSPA4LFASNPGK2UGP2HMGN4DCXRCTNNA2ABAT
Genes (27): ABAT, AIFM1, ATP5IF1, BAG3, CPSF6, CTNNA2, CTSD, CYP21A2, DCXR, DYNC1H1, FASN, G6PD, GSPT1, HMGN4, HNRNPA2B1, HSPA4L, KRT4, NOL3, NUCLEOLIN, PGK2, SERPINH1, STUB1, TTN, TUT4, UGP2, VIM, YWHAZ
